Gene lists read by software from the paper's tables and supplementary files (Rummagene). Names were converted to human gene symbols, whatever the organism studied; row order is not kept.

Genes (494): ABCC1, ABCC5, ABHD12, ACACA, ACADSB, ACO1, ACOT1, ACSF2, ACSL1, ACSL3, ACSL4, ACVR1B, ADAM23, ADAMTS13, ADIPOQ, AEBP2, AGPAT3, AGPS, AHCY, AIFM2, AKR1C1, AKR1C2, AKR1C3, AKT1S1, ALB, ALDH3A2, ALOX12, ALOX12B, ALOX15, ALOX15B, ALOX5, ALOXE3, AMN, ANGPTL7, ANO6, AQP3, AQP5, AQP8, AR, ARF6, ARRDC3, ASAH2, ASNS, ATF2, ATF3, ATF4, ATG13, ATG16L1, ATG3, ATG4D, ATG5, ATG7, ATM, ATP5MC3, ATP6V1G2, AURKA, BACH1, BAP1, BCAT2, BECN1, BEX1, BID, BMAL1, BNIP3, BRD2, BRD3, BRD4, BRD7, BRDT, BRPF1, CA9, CAMKK2, CAPG, CARS1, CAV1, CBS, CCDC6, CD44, CD82, CDC25A, CDCA3, CDH1, CDKN1A, CDKN2A, CDO1, CEBPG, CFL1, CGAS, CHAC1, CHMP1A, CHMP5, CHMP6, CHP1, CIRBP, CISD1, CISD2, CISD3, CLTRN, COPZ1, COX4I2, CP, CPEB1, CREB1, CREB3, CREB5, CRYAB, CS, CTSB, CXCL2, CYB5R1, CYBB, CYGB, CYP4F8, DAZAP1, DCAF7, DDIT3, DDIT4, DDR2, DECR1, DHODH, DLD, DNAJB6, DPEP1, DPP4, DRD4, DRD5, DUOX1, DUOX2, DUSP1, ECH1, EGFR, EGLN2, EGR1, EIF2AK4, EIF2S1, ELAVL1, ELOVL5, EMC2, ENO3, ENPP2, EPAS1, ETV4, EZH2, FABP4, FADS1, FADS2, FANCD2, FAR1, FBXW7, FDFT1, FGF21, FH, FLT3, FNDC5, FOXO4, FTH1, FTL, FTMT, FURIN, FXN, FZD7, G6PD, GABARAPL1, GABARAPL2, GABPB1, GALNT14, GCH1, GCLC, GCLM, GDF15, GJA1, GLRX5, GLS2, GOT1, GPAT4, GPT2, GPX2, GPX4, GRIA3, GSK3B, GSS, GSTM1, GSTZ1, HAMP, HAVCR1, HBA1, HCAR1, HDDC3, HELLS, HERPUD1, HIC1, HIF1A, HILPDA, HMGB1, HMGCR, HMOX1, HNF4A, HRAS, HSBP1, HSD17B11, HSF1, HSPA5, HSPB1, IDH1, IDH2, IDO1, IFNA1, IFNA10, IFNA13, IFNA14, IFNA16, IFNA17, IFNA2, IFNA21, IFNA4, IFNA5, IFNA6, IFNA7, IFNA8, IFNG, IL1B, IL33, IL6, INTS2, IREB2, ISCU, JDP2, JUN, KDM3B, KDM4A, KDM5A, KDM5C, KDM6B, KEAP1, KIF20A, KLF2, KLHDC3, KLHL24, KMT2D, KRAS, LAMP2, LCE2C, LCN2, LGMN, LIFR, LIG3, LONP1, LPCAT3, LPIN1, LURAP1L, LYRM1, MAFG, MAP1LC3A, MAP3K11, MAP3K14, MAP3K5, MAPK1, MAPK14, MAPK3, MAPK8, MAPK9, MAPKAP1, MARCHF5, MDM2, MDM4, MEF2C, METTL14, MFN2, MGST1, MIB1, MIB2, MICU1, MIOX, MLLT1, MLST8, MMD, MPC1, MS4A15, MT1G, MT3, MTCH1, MTDH, MTF1, MTOR, MUC1, MYB, MYCN, NCF2, NCOA3, NCOA4, NDRG1, NEDD4, NEDD4L, NF2, NFE2L2, NFS1, NGB, NNMT, NOS2, NOX1, NOX3, NOX4, NOX5, NQO1, NR1D1, NR1D2, NR4A1, NR5A2, NRAS, NT5DC2, NUPR1, OSBPL9, OTUB1, OXSR1, P4HB, PANX1, PANX2, PAQR3, PARK7, PARP1, PARP10, PARP11, PARP12, PARP14, PARP15, PARP16, PARP2, PARP3, PARP4, PARP6, PARP8, PARP9, PCK2, PDK4, PDSS2, PEBP1, PEDS1, PEX10, PEX12, PEX2, PEX3, PEX6, PGD, PGRMC1, PHF21A, PHKG2, PIEZO1, PIK3CA, PIR, PLA2G6, PLIN2, PLIN4, PML, POM121L12, POR, PPARA, PPARD, PPARG, PPP1R13L, PRDX1, PRDX6, PRKAA1, PRKAA2, PRKCA, PROK2, PROM2, PRR5, PSAT1, PTEN, PTGS2, PTPN18, PTPN6, QSOX1, RARRES2, RB1, RBMS1, RELA, RGS4, RICTOR, RIPK1, RNF113A, RPL8, RPTOR, RRM2, SAT1, SCD, SCP2, SELENOI, SELENOS, SENP1, SESN2, SETD1B, SIAH2, SIRT1, SIRT2, SIRT3, SIRT6, SLC11A2, SLC16A1, SLC1A4, SLC1A5, SLC25A28, SLC2A1, SLC2A12, SLC2A14, SLC2A3, SLC2A6, SLC2A8, SLC38A1, SLC39A14, SLC39A7, SLC3A2, SLC40A1, SLC7A11, SLC7A5, SMAD7, SMG9, SMPD1, SNCA, SNX4, SNX5, SOCS1, SOX2, SP1, SQLE, SQSTM1, SRC, SREBF1, SREBF2, SRSF9, SRXN1, STAT3, STEAP3, STING1, STK11, STMN1, SUV39H1, TAFAZZIN, TBK1, TERT, TF, TFAM, TFAP2A, TFAP2C, TFR2, TFRC, TGFB1, TGFBR1, TIMM9, TIMP1, TLR4, TMBIM4, TMSB4X, TMSB4Y, TNFAIP3, TOR2A, TP53, TP63, TRIB2, TRIB3, TRIM21, TRIM26, TRIM46, TSC1, TSC22D3, TTPA, TUBE1, TXN, TXNIP, TXNRD1, TYRO3, UBC, ULK1, ULK2, USP11, USP35, USP7, VCP, VDAC2, VDR, VEGFA, VLDLR, WIPI1, WIPI2, WWTR1, XBP1, YAP1, YTHDC2, YWHAE, YY1AP1, ZEB1, ZFP36, ZFP69B, ZNF419
Column: 12885_2025_15413_MOESM3_ESM.xlsx-Sheet1-Supplementary_Table_1_570_ferroptosis-related_genes

Genes (161): ACOT1, ACSL4, ACVR1B, ADAMTS13, AEBP2, AGPAT3, ALB, AQP8, AR, ARF6, ASNS, ATF3, ATG5, AURKA, BACH1, BCAT2, BNIP3, BRD3, CAMKK2, CAV1, CCDC6, CD44, CD82, CDC25A, CDCA3, CDKN1A, CEBPG, CHAC1, CHMP5, CHMP6, CHP1, CIRBP, CISD1, CISD2, CP, CPEB1, CREB1, CREB3, CYGB, DAZAP1, DDIT3, DECR1, DLD, DNAJB6, ECH1, EGFR, EGR1, EIF2AK4, EIF2S1, ELAVL1, ELOVL5, ENO3, ENPP2, EPAS1, FABP4, FADS1, FADS2, FGF21, FLT3, FTH1, FXN, GABARAPL1, GABPB1, GCH1, GJA1, GLRX5, GLS2, GPX4, GSS, HELLS, HERPUD1, HILPDA, HMOX1, HNF4A, HRAS, HSBP1, HSD17B11, HSPA5, HSPB1, IDH1, JDP2, JUN, KRAS, LAMP2, LGMN, LURAP1L, MAFG, MAP1LC3A, MAPK1, MAPKAP1, MDM4, MIB1, MIB2, MMD, MTCH1, MTDH, NFE2L2, P4HB, PARK7, PARP10, PARP11, PARP12, PARP14, PARP16, PARP2, PARP3, PARP4, PARP8, PARP9, PDK4, PEBP1, PEX10, PHF21A, PHKG2, PIR, PLA2G6, PLIN2, PLIN4, PML, PRDX1, PRKAA2, PRR5, PTEN, QSOX1, RARRES2, RPL8, RRM2, SAT1, SESN2, SIRT3, SLC11A2, SLC16A1, SLC25A28, SLC2A1, SLC3A2, SLC40A1, SMPD1, SNCA, SQLE, SQSTM1, SREBF1, SRSF9, SRXN1, STMN1, TERT, TGFB1, TMBIM4, TMSB4X, TNFAIP3, TRIB2, TRIB3, TRIM21, TRIM26, TSC1, TTPA, TUBE1, VCP, VEGFA, VLDLR, XBP1, YWHAE
Column: 12885_2025_15413_MOESM5_ESM.xlsx-Sheet1-Supplementary_Table3_165_genes_significantly_associated_with_SQLE_in_TCGA_cohort

Genes (15): ALB, CCDC6, EIF2AK4, FXN, GABARAPL1, PARP16, PARP2, PARP9, PRDX1, PRKAA2, PTEN, RRM2, SIRT3, SRSF9, SRXN1
Column: 12885_2025_15413_MOESM6_ESM.xlsx-Sheet1-Supplementary_Table4_Expression_of_15_genes_in_TCGA_cohort; 12885_2025_15413_MOESM8_ESM.xlsx-Sheet1-Supplementary_Table6_Expression_of_15_genes_in_OEP000321_cohort

Paper: PMC12817838
